Gene lists read by software from the paper's tables and supplementary files (Rummagene). Names were converted to human gene symbols, whatever the organism studied; row order is not kept.

Genes (8): AUH, DAZL, RPL36A, APOBEC3G, NR0B1, TRMT1, EIF4A1, IGF2BP3
Column: fgene-11-617872.nxml--Gene
Caption: M stage. However, there was no significant correlation between NR0B1 and these clinical parameters (**Table 3**)  The relationship between prognostic related RNA binding proteins and clinicopathologic parametersNAPOBEC3GAUHDAZLEIF4A1IGF2BP3NR0B1RPL36ATRMT1

Paper: PMC7817999
